Paper: PMC9812831
Source: Rummagene, which extracts columns of genes from supplementary tables. Genes are given as human symbols even where the study used another organism, and not in the table's order.

Column: MOL2-17-27-s001.docx-1-Genes
Caption: reading was performed by anatomopathologist and IHC scores were determined for each marker (Table **S1**)  Table S1. Antibodies and scores for immunohistochemistry (IHC) staining. Table S2. Multiplex PCR and qPCR primers sequence  Click here for additional data file
Genes (19): BOP1, DKC1, GAR1, NHP2, NOP10, NOP56, NOP58, NPM1, PES1, PIH1D1, POLR1A, RUVBL1, RUVBL2, SNU13, TAF1A, TAF1B, TAF1C, UBTF, WDR12
